Paper: PMC7925970
Gene lists read by software from the paper's tables and supplementary files (Rummagene). Names were converted to human gene symbols, whatever the organism studied; row order is not kept.

Column: kcj-51-267-s012.xls-kcj-51-267-s012-Unnamed_2
Caption: patients. Several potential genes associated with Ig levels were identified (Supplementary Tables 11 and **12**)  Supplementary Table 12SNPs associated with the IgG levels and the ratio of IgG to IgM in patients with KD
Genes (14): ADAM2, ADNP2, ANXA2, CBLN4, CPXCR1, DPYD, ERCC4, LMNTD1, NAT2, NECTIN3, NRXN1, OR1D2, SALL3, TPRA1

Column: kcj-51-267-s011.xls-kcj-51-267-s011-Unnamed_1
Caption: derived from 241 KD patients. Several potential genes associated with Ig levels were identified (**Supplementary Tables 11**)  Supplementary Table 11SNPs associated with Ig levels and the ratio of specific Igs to IgM in patients with KD
Genes (8): ACOXL, ADAMTS18, CA8, HTR1B, TAFA5, TM2D1, TSPAN4, ZNF804B
